Paper: PMC6348462
Source: Rummagene, which extracts columns of genes from supplementary tables. Genes are given as human symbols even where the study used another organism, and not in the table's order.

Column: v1.xml-Table_IV-Gene_symbol
Genes (12): MMP9 TGFB1 COL3A1 MMP7 FN1 IGF1 VEGFA MMP1 PTEN COL1A2 MMP2 COL1A1
